Source: Rummagene, which extracts columns of genes from supplementary tables. Genes are given as human symbols even where the study used another organism, and not in the table's order.

Genes (100): JPT1, NAA50, PPP1R14D, SFN, FERMT1, HACE1, PSMC1, GIPC1, KLF5, MAD1L1, RGPD3, IQGAP2, BKGD, ERAL1, GTF2A2, NAPSA, DAZAP1, ZFAND4, SAMD12, ERGIC1, EGFR, BHLHE22, PIM1, WNK1, GNA15, ADAT2, PPP2CA, PPP1CA, HIPK2, BAX, CTSE, AMMECR1L, BCL2, MAK16, AGR3, SPTLC1, ACY1, PLCB3, EXOSC7, ERBB2, ILK, PLBD1, CFH, POLK, GLB1L, ATAD3A, LAMB2, ELAPOR1, AGR2, LYPD3, TEDC1, LRRC45, NCALD, GLYR1, KIDINS220, DDX27, INTS2, CTSD, ASPA, SAFB, DAG1, EGF, HEY2, ZNF189, POGLUT2, XBP1, CCDC137, HOXC8, NACA2, SLC11A1, ZNRD2, PPP1R14B, MTA2, DUS2, EIF6, S100A1, SART1, DNAJB9, LGALS3, RANGAP1, METAP2, C11orf86, TP53, TAPT1, TOGARAM1, SEM1, RETREG1, MICALL1, FEM1C, GJB5, RNF220, ACY3, EDARADD, SPNS3, FAM50A, HNF1A, ZNF575, AKAP11, DHDH, NIPAL4
Column: pbio.3000583.s007.xlsx-C-3A_ST100-Unnamed_2
Caption: Tables for gene prioritization case study.Seventeen supplementary tables accompanying S3 File appendices related to the gene prioritization case study.(XLSX)  Click here for additional data file

Genes (100): PMFBP1, SNAPC3, EBF1, NMNAT3, KCND2, PPP1R3B, FOXA1, SYT7, GATA3, ZNF239, ACAN, GLI3, AZGP1, CREB3L4, BMP2, TFF1, ANXA6, PLBD1, TBC1D9, USP7, ENPP1, SERPINA3, CPNE2, GREB1, EFHD1, DEPDC5, RGPD3, RTN4RL1, HACE1, UPP1, ETS2, PGR, COL9A3, ALPL, N4BP3, MGP, MB, PCTP, UAP1, TSPYL5, FRMD3, TRPS1, CILP, FZD5, ACOT11, KCNE3, ARMH3, HNF4A, PBX1, JMJD1C, GPLD1, PKNOX2, FRMD5, ESR1, LDLRAD3, KLRD1, MAGED2, SHH, FOXF1, KCNE4, KCTD3, POSTN, SLC39A6, ST3GAL4, GLYR1, ELAPOR1, SOX9, GOLGB1, FUT2, ABHD12, GTF2A2, FOXQ1, FAM135A, TGFB1, SPNS3, ITGB1, IFT56, GAPDH, TTC39A, RASEF, REEP3, ZNF552, IRX3, GFRA1, SYCP2, CRABP2, IRX5, DHDH, PGAP4, STARD4, GALNT12, GRIP1, SFRP2, SLC39A1, CLSTN2, SPEF2, ASPN, TSPAN13, XBP1, TTC5
Column: pbio.3000583.s007.xlsx-C-3A_ST100-Unnamed_3
Caption: Tables for gene prioritization case study.Seventeen supplementary tables accompanying S3 File appendices related to the gene prioritization case study.(XLSX)  Click here for additional data file

Genes (100): VSIG2, BCL2L15, AHCYL2, USH1C, TCF7L2, EPCAM, ATP10B, RTN4IP1, PRR15L, CCNI2, AADAT, LDOC1, NOX1, ABI1, PIP5K1B, CLDN3, TM4SF19, NOXO1, MYO1A, MYO7B, AP1M2, SFT2D3, PTPRM, TMEM45B, FA2H, GMDS, MCF2L2, MRPL41, TBKBP1, FOXA3, B3GNT3, VSIG1, PLS1, CYP27A1, FUT3, MOGAT2, GPR35, VIL1, HDAC4, GUCY2C, CLRN3, ACSL5, CDHR2, MEP1A, GSTA1, TSPAN8, POFUT2, PTHLH, HNF4A, KMO, EPS8L3, CFTR, CD2, CYP2S1, CAPN10, NR1I2, GPX2, CDX1, DHX37, BNIP5, GUF1, ADAP1, FUT4, CDX2, GPA33, AGMAT, COXFA4L3, DECR1, FERMT1, TXNDC11, RNF186, C1orf54, PTPRH, SACK1E, HEPH, CEACAM5, IL22RA1, POF1B, MUC17, CDH1, GAPDH, ANXA13, AP1M1, ERN2, PRSS3, ZNF69, CHMP5, CLDN7, PPP1R14D, TMPRSS2, HNF1A, EPHB2, QPRT, CDH17, PLEKHH1, GATA6, TUBD1, FAM3D, TRIM58, C9orf152
Column: pbio.3000583.s007.xlsx-C-3A_ST100-Unnamed_4
Caption: Tables for gene prioritization case study.Seventeen supplementary tables accompanying S3 File appendices related to the gene prioritization case study.(XLSX)  Click here for additional data file

Genes (99): GLUD2, DCLK2, LRRN3, RBM27, SYT11, FAIM2, VIM, CLDN7, CDH2, SCOC, MN1, ATP1B2, MECP2, SULT2B1, PTN, SNAP25, BEX4, CDH17, CD44, CLDN4, PCDH9, TCEAL7, CORO2B, TCEAL1, TJP2, DSP, PLAC8L1, YIPF5, TCERG1, CPT1C, GFAP, CDH1, FEZ1, EGF, PTK2, GPM6B, GRPR, KCNJ10, LRRC4B, SNAI1, BEX5, TRIM9, GDI1, BDNF, ESRP2, B3GAT1, GRIK5, FLT3, STK32B, MLC1, SV2A, CTNNB1, NLGN3, NGF, CLIP3, RUNX1, KRT18, SYT1, APC2, SLC1A3, NBR1, RND2, TUBB2B, PPP2R2B, CAMK2G, SYN1, SYP, JAM2, EGFR, REEP2, RFTN2, CLDN12, DTNA, PNMA2, CTNND1, KRT8, CD34, NCAM1, JAKMIP2, GLRA2, TMEM59L, NRCAM, NTNG2, S100B, ERBB2, DNER, GAD1, GDI2, BCAN, STK32C, AKT1, SLC17A7, TUBA1A, BAALC, EPCAM, JUP, GAP43, HCCS, NPAS3
Column: pbio.3000583.s007.xlsx-C-3A_ST100-Unnamed_5
Caption: Tables for gene prioritization case study.Seventeen supplementary tables accompanying S3 File appendices related to the gene prioritization case study.(XLSX)  Click here for additional data file

Genes (99): KRT6B, PERP, DUOXA1, S100A8, FSCN1, TNS4, DSG1, GJB5, COL7A1, PPL, HR, DUSP7, KIF4B, COL17A1, BMAL2, ARHGEF4, LAMB3, H3-5, TRIM7, GAPDH, BCDIN3D, AGR2, ESR1, GJB3, ERBB2, KRT6A, S1PR5, PKP1, IL20RB, TRAT1, KRT17, DGKA, GJB2, MICALL1, TP53, SFN, SRC, GNA15, HINT1, FRMD6, EGF, PLEC, FLG, ITGB4, VIM, PKP2, THY1, DSC3, CTNNB1, FAT2, KRT5, TRIM29, CDH1, KRT16, KRAS, PTK2, CSTA, KRT10, DSG3, DSG2, HAS3, BCAR1, SOX15, ITGB1, S100A2, PRDM10, LYPD3, SERPINB5, TGM1, STX17, STAT3, LAMB2, TP63, EGFR, CALML3, JUN, NACA2, GYG1, CSNK1A1L, CERS5, DUOX1, AGR3, DENND2C, PKP3, NIPAL4, EDARADD, VSNL1, ZNF575, CTNND1, CDH17, JUP, KRT6C, DSP, KRT15, IL22RA1, MYC, BHLHE22, DLC1, PABPC3
Column: pbio.3000583.s007.xlsx-C-3A_ST100-Unnamed_6
Caption: Tables for gene prioritization case study.Seventeen supplementary tables accompanying S3 File appendices related to the gene prioritization case study.(XLSX)  Click here for additional data file

Genes (99): SLC15A2, PRDM10, MAP7D1, PDZK1, ERG28, BSG, FAM13A, ARSL, FURIN, MMP2, GPX3, NMNAT2, SEMA5B, TNS1, TMEM140, KDM1A, ANXA4, HYAL1, INTS8, VEGFA, PSMC3IP, SLC4A4, TM4SF20, TMEM150A, CUBN, IL1B, SLC5A1, IL10, INTS11, PDE10A, CETP, SLC16A4, ENPEP, INTS12, REEP2, ESM1, GAL3ST1, HBA1, CPQ, INTS10, SLCO4C1, CRYAB, CDH16, SLC6A12, ARHGAP24, PPP1R3C, BHMT2, TMEM179B, AKT1, HMGA1, GXYLT2, RBP5, FUT3, REN, ARHGAP42, ADO, FAM149A, PKD2, MAPK1, IFNG, TNF, CLTRN, GALNT14, SKA3, COL23A1, ATP1A1, CASKIN1, SLC22A11, FGF19, GINS1, SMARCD2, STARD8, CDH6, POLR2E, MITF, CFTR, DMGDH, SLC3A1, UBE2T, ALPK2, INTS7, EGF, SLC22A5, AQP1, TM4SF18, PARM1, HAAO, CCNF, ICAM3, INTS9, FXYD2, SLC15A1, ACE, FIRRM, DAB2, SMPDL3A, SLC7A9, OST4, KL
Column: pbio.3000583.s007.xlsx-C-3A_ST100-Unnamed_7
Caption: Tables for gene prioritization case study.Seventeen supplementary tables accompanying S3 File appendices related to the gene prioritization case study.(XLSX)  Click here for additional data file

Genes (100): TMC5, PARP11, C16orf89, EGFR, SFTPA2, EPHX3, NT5E, MALL, EPCAM, TNF, TRIM11, ZNF385B, TMPRSS2, GRM2, CCNP, ICAM1, KRT7, GALNT17, TAF4B, CXCL10, COPS3, PLS1, POLE4, MDGA1, CPNE5, CHAF1A, CXCL8, CPNE8, SRC, VAV3, SMPDL3B, CCL17, HAT1, GPRC5A, GCNT3, CLU, CRYAB, TMEM125, CRB2, B3GNT7, TFPI, ABCC3, CBLN2, CHST6, IL6, LAMP3, ZNF706, CCL2, STEAP4, GRM8, LMO3, TTC1, NAPSA, LONRF3, STAT3, ERRFI1, LMO7, CCNJL, CXCL5, SLFN13, ABHD15, CXCL1, TREM1, MARCO, CHAF1B, CXCL17, HOPX, CSPG5, VSTM2L, TSN, EEA1, SOAT1, MBIP, C1orf116, GCNT2, COL4A4, ACP3, CRLF3, TBXAS1, VEGFA, MSX1, CEACAM6, ASF1A, MLPH, OS9, TMEM45B, MID1, SEL1L3, TGM2, RAB27A, ST3GAL5, TMEM92, LSM4, PON3, ZNF385A, TMEM163, CD55, CPNE9, ESYT3, SLFNL1
Column: pbio.3000583.s007.xlsx-C-3A_ST100-Unnamed_8
Caption: Tables for gene prioritization case study.Seventeen supplementary tables accompanying S3 File appendices related to the gene prioritization case study.(XLSX)  Click here for additional data file

Genes (99): TRIM29, CDH1, GSTP1, FRRS1, DKK1, FANCE, TUBA1C, GJB3, CCND1, IGF2BP3, PTTG1, HINT1, PSMA5, CYB561, MYCN, KRT6A, JUN, S100A8, CTNND1, SFN, PSMD2, MAPK13, MARS1, FREM2, AKR1C2, HPX, PLEC, DSC3, ATM, ATN1, TP53, PKP3, DSP, KREMEN1, RAN, SDC1, RBM23, CSTA, EGFL6, SNRPA1, ST14, EGF, IRF6, RBM39, PLS3, CDH17, S100A2, BMAL2, KRT16, PRDM10, VIM, RERE, RANBP1, SCPEP1, CDC45, GJB2, BHLHE22, FZD6, DENND2C, DUOX1, RAD51, TRIP13, EGFR, TGM1, ESR1, MYC, THY1, TTL, PTEN, KRT5, GPNMB, FLG, GAPDH, JUP, MAGEE1, DCUN1D5, HR, TRAT1, SERPINB5, HAS3, PERP, KRT10, XRCC6, DSG1, SLC2A1, TP63, AKR1C1, CTNNB1, ACTL6A, B3GNT5, KRT15, PKP1, ERBB2, ECE2, UPRT, FERMT1, KRT17, DSG3, GJB5
Column: pbio.3000583.s007.xlsx-C-3A_ST100-Unnamed_9
Caption: Tables for gene prioritization case study.Seventeen supplementary tables accompanying S3 File appendices related to the gene prioritization case study.(XLSX)  Click here for additional data file

Genes (98): THAP5, TRIM35, CTXN1, PCNP, IER5L, NAV3, CREBL2, LRRN2, H3-5, NUAK2, ZNG1C, SLC12A2, RAB4B, PSMC1, CAGE1, HDAC7, LDB2, VOPP1, BCAS4, FYN, KCNH3, THAP11, E2F5, ZDHHC11, RBM38, CLEC2D, THAP8, KCNS1, FBXO9, DUSP7, KCNK15, ZNF710, AGAP5, THAP10, TAF1L, PGAM4, BCAS3, ZCRB1, ZNF500, EDARADD, LRRC45, MEIS1, KLK7, MAP4K3, ELAVL1, RGPD4, PTMA, IQCK, SOX17, PRKCI, PFDN4, STX16, EVI5L, TMEM92, PPDPF, SP140, HMGA1, ZNF662, TEDC1, HAX1, EIF3M, GPRC5B, ZNF217, NRSN2, THAP6, SSBP3, PAX8, RPL36A, PPIA, TP53, ATF1, THAP9, BBLN, SRGAP3, CCDC73, ZNF503, KCNJ15, ISL1, OSCP1, TCP11L1, ZFP64, CLDN3, ZNF580, CCDC102A, TP73, CBLN1, RPL7, ELK1, UBC, BCAM, ETV6, KLHL14, WT1, MSLN, LYST, CCDC8, FRMD4A, LDB1
Column: pbio.3000583.s007.xlsx-C-3A_ST100-Unnamed_10
Caption: Tables for gene prioritization case study.Seventeen supplementary tables accompanying S3 File appendices related to the gene prioritization case study.(XLSX)  Click here for additional data file

Genes (100): BCL2, AGMAT, PTPRH, CCNI2, GUCY2C, CDH17, VPS13A, CAPN10, C9orf152, FAM3D, LXN, GNAS, BCL2L1, POU2F3, MUC17, AP1M1, BCL2L15, EPS8L3, MYO7B, PARP12, RNF43, HNF4A, PTHLH, PLEKHH1, CLRN3, HDAC4, CIDEC, ADAP1, PRSS3, B3GNT3, CEACAM5, OSBP2, OSBP, TTLL10, CRB3, SPIRE2, SUPT7L, NR1I2, WDR91, BMF, ZFP64, MYO1A, CYP2S1, LAD1, PNPLA8, SACK1E, GUF1, PPP1R1B, PPP1R14D, MOGAT2, TSPAN8, GATA6, EPCAM, IYD, CLDN7, VIL1, BNIP5, QPRT, C1orf54, FA2H, MEP1A, ATP10B, CYP27A1, AXIN2, SFT2D3, PRR15L, FUT2, KLF5, XK, GPX2, PLS1, CDX2, TTLL5, ZNF69, TXNDC11, ZNF703, TCF7L2, USH1C, CDH1, EPHB2, EZR, PLEK, TM4SF19, FERMT1, CDX1, MST1R, FOXA3, GPA33, TMEM45B, AP1M2, TMPRSS2, PLEKHG6, ANXA13, POFUT2, CDHR2, HNF1A, CAPN5, KMO, GPR35, TBKBP1
Column: pbio.3000583.s007.xlsx-C-3A_ST100-Unnamed_11
Caption: Tables for gene prioritization case study.Seventeen supplementary tables accompanying S3 File appendices related to the gene prioritization case study.(XLSX)  Click here for additional data file

Genes (100): HNRNPK, DAP, TMEM92, PRDM10, THAP4, CHIT1, ACBD7, PTOV1, GARIN2, ZFAND6, ZNF662, RBM23, SLC22A17, STK36, WFDC2, BBLN, OAZ3, PLSCR4, DAPK1, PTMA, TEDC1, TEAD2, ASRGL1, CC2D1A, SLC5A10, NR3C1, STXBP5, ZDHHC11, FGF18, PAX8, PATZ1, ARVCF, EXD3, TMEM139, ZNF205, QPCTL, WDR53, LYST, SIX1, RAVER1, SMAD2, PARL, ABLIM3, ORC6, ZNF500, RFXANK, LEMD3, DACT2, RBM39, CTNNB1, LEMD2, THAP3, MSX1, KATNA1, PPDPF, ZNF710, SOX17, MECOM, FAM86B1, MARCKSL1, GLB1, KLHL14, TLE1, PRR15, STXBP6, SBK1, CALM1, DLX5, LZTS2, SLC75A1, RHPN1, OSCP1, MXI1, ZNF580, PAPOLG, NRSN2, SRF, TAOK3, FAM171A2, PLEKHH1, SHANK2, RHBDD3, CGNL1, SIRT6, LYPLA2, VAPA, DUSP28, KATNB1, MEX3A, SRRM1, SNRPA, METTL18, LRRC45, CALHM5, COCH, MYLK4, LCN12, EPSTI1, THAP11, ALPL
Column: pbio.3000583.s007.xlsx-C-3A_ST100-Unnamed_12
Caption: Tables for gene prioritization case study.Seventeen supplementary tables accompanying S3 File appendices related to the gene prioritization case study.(XLSX)  Click here for additional data file

Genes (474): SFPQ, INPP4A, RAF1, FBXO11, ACO1, LNPEP, CCND3, ACSL3, ARHGAP35, CNOT3, ABL2, SMAD4, SF3B1, PABPC1, CRNKL1, CNOT1, RFC4, FRG1, ARFGAP1, HLA-A, STIP1, HCFC1, PLCG1, ASH1L, HNRNPDL, ERBB3, SMC1A, SYK, STK4, PPP2R5C, LAMA2, ITGA9, IRF2, PIK3R1, PLXNA1, KALRN, MYH14, ARHGAP26, CIC, SPOP, COL1A1, NEDD4L, MAP3K11, G3BP2, EIF4A2, FBXW7, TSC1, SRGAP1, APAF1, PIK3CA, BAZ2B, KDM6A, LIMA1, CIITA, CDKN1B, SETDB1, TRIP10, KMT2C, ELF3, BCLAF1, MTOR, LRP6, EEF1A1, MYH10, AKT1, CNTNAP1, MYH9, TBL1XR1, HSP90AA1, IRF7, ZNF638, PIK3CB, NOTCH2, UPF3B, CLASP2, AFF4, IRS2, ARAP3, KEAP1, STAG1, ERBB2, CARM1, MUC20, MAP2K1, ABL1, MEN1, FAS, RASA1, RPL5, SF3A3, ARHGEF2, SMARCA4, AMER1, MSR1, CHEK2, ARID1A, RGS3, EEF1B2, CCT5, NR2F2, CUX1, EPHA2, PTCH1, ZFP36L2, NDRG1, LCP1, CHD9, ARFGEF1, GOLGA5, EIF4G1, ADAM10, PHF6, MYCN, ARID2, TENT5C, NSD2, SUZ12, ACVR2A, CLTC, HGF, NTN4, MDM2, ARID4A, MAGI2, CTTN, BRCA1, CCNE1, PTEN, PABPC3, U2AF1, WT1, CHD8, HLF, CUL1, ZMYM2, SMARCA1, SVEP1, IDH1, RB1, TFDP1, HDAC3, PRKAR1A, AHR, CSNK2A1, DHX35, HSP90AB1, SPTAN1, MNDA, BRCA2, IREB2, ATF1, FLT3, CHD4, CHD3, ROBO2, NOTCH1, EP300, MCM3, CDKN2B, MYB, GNA11, EIF4G3, ADCY1, VHL, MEF2C, RAD21, HSPA8, AKAP9, BPTF, HDAC9, DEPDC1B, CSDE1, RHOT1, EIF2AK3, MED17, SRGAP3, POM121, JMY, XRN1, FCRL4, NSD1, SMO, SH2B3, B2M, SMAD2, ELF1, CCND2, CYLD, TFDP2, RTN4, KMT2A, CAD, RASGRP1, BCL11A, CCND1, DNMT3A, PSME3, PER1, NCOR2, EPHA1, CDK6, STK11, MRTFA, EPHA4, GPSM2, EZH2, FN1, CUL2, NFE2L2, ACTG2, NF2, G3BP1, TP53BP1, AURKA, NUP98, DHX15, RET, FUS, KLF4, MECOM, SOS1, PBRM1, TBX3, PRKCZ, GATA3, ZNF292, NTRK2, TRERF1, HLA-B, MFNG, TAOK1, MAP3K4, WNK1, SMARCB1, CYTH4, PCSK5, SOX9, ROS1, KRAS, PLXNB2, MMP2, EPHB2, TET2, MAP4K1, VIM, CNOT4, EFTUD2, ATM, TRIO, PIP5K1A, TCF12, SCAI, IDH2, AHNAK, PLCB1, TNPO1, NAP1L1, AFDN, SYNCRIP, KIT, FANCI, MDM4, KAT6B, ATP6AP2, ATIC, NUP107, STAG2, ZFP36L1, RAD23B, MAP2K4, YBX3, FGFR1, COPS2, RHEB, ERBIN, FOXA1, GNAI1, CTNNB1, KLF6, NPM1, PIK3R3, CLSPN, F8, MED23, PTPN11, SHMT1, CEP290, FUBP1, CASP8, PIK3C2B, PSMA6, FXR1, AXIN2, ARFGAP3, ARID5B, ACAD8, CSNK1G3, FGFR2, FMR1, ITSN1, CAPN7, CDH1, PPP2R5A, ASPM, BAP1, GPS2, PSIP1, MLH3, MAP3K1, NUTM1, SMURF2, SOS2, EGFR, HNF1A, POLR2B, MCM8, STARD13, SPRR3, MGA, WNT5A, RAC1, FAT1, RHOA, RPGR, RBM5, MAX, YBX1, AKT3, CDK12, ACSL6, CDC73, SEC24D, CCAR1, TAOK2, TGFBR2, PCSK6, KDR, TCF4, TP53, EPC1, NCKAP1, IGF1R, ARID4B, CDKN2A, MLH1, SIN3A, TCF7L2, ZNF750, CTNND1, AXIN1, FOXA2, FOXP1, ZC3H11A, AQR, NF1, ERCC2, RBBP7, MYC, APC, ALK, DLG1, PPP6C, USP6, CLOCK, ELF4, MAT2A, MYH11, TAF1, FGFR3, PPP2R1A, RPL22, CAST, DHX9, ARHGAP29, NKX3-1, DIS3, LRPPRC, KDM5C, NCF2, ARHGEF6, NTRK3, SEC31A, NR4A2, ACTB, CLCC1, NCK1, FKBP5, NUP93, RPSA2, THRAP3, ZNF814, DICER1, PTPRF, ARID1B, TOM1, LDHA, CDC27, ATRX, PGR, BNC2, CASP1, PSMD11, TNPO2, FAF1, WIPF1, PRRX1, ASXL1, DDX5, CUL3, PAX5, ATR, PPM1D, CHD6, CDK4, MED12, ARFGEF2, WASF3, ADGRL2, DDX3X, MGMT, GNAS, NRAS, PCBP1, EIF1AX, CTCF, FAT2, ACVR1B, IRF6, ANK3, NTRK1, CRTC3, MET, BCOR, NFATC4, CAT, RASA2, MAP4K3, BMAL1, ING1, CHD1L, RBM10, PTGS1, INPPL1, BLM, BRWD1, MACF1, RUNX1, PCDH18, MYD88, GNG2, TJP1, CEBPA, TJP2, BMPR2, NCOR1, ACACA, ACTG1, HRAS, CDKN1A, XPO1, ZFHX3, NSD3, BRAF, AGO3, PRPF8, AHCTF1, CREBBP, MED24, PTPRU, FIP1L1, CBFB, SETD2, SOX17, TXNIP
Column: pbio.3000583.s007.xlsx-H-3B_IntOGen-Unnamed_1
Caption: Tables for gene prioritization case study.Seventeen supplementary tables accompanying S3 File appendices related to the gene prioritization case study.(XLSX)  Click here for additional data file

Genes (695): SDHC, WRN, ELF3, FBXO11, ROS1, S100A7, EML4, STAT3, TFE3, CTCF, SS18, CUL3, QKI, KEAP1, SBDS, SOCS1, RBM10, TRIM24, CLIP1, PTPRB, NOTCH2, STK11, LCP1, MITF, LMO2, OLIG2, VTI1A, DICER1, FGFR2, CHST11, BLM, FGFR3, GATA3, EP300, BTG1, ELN, NUMA1, LPP, PPFIBP1, CEBPA, PPM1D, MYC, NSD3, RUNX1, TCL1A, DDX10, CCR7, ETV1, AMER1, ERBB4, ZNF479, XPA, OMD, CDK12, EPS15, CREB3L1, PAX3, NTHL1, ASPSCR1, AKT3, TNFAIP3, ACSL6, MAP3K13, NBN, PPARG, HNF1A, HLF, FLCN, APOBEC3B, SDHD, ECT2L, MAP3K1, CBFB, ATF1, BIRC6, FLNA, SRSF2, GNAS, DDR2, IGK, RUNX1T1, SMO, TFRC, MLH1, GOPC, ATM, ZCCHC8, CDKN1B, AKT2, ARNT, KMT2A, ABL2, ZNF521, HIF1A, MLLT1, EPHA3, POU2AF1, MYOD1, CD274, FBXW7, SIRPA, ERBB3, PMS1, LASP1, STIL, MPL, PIM1, CBL, FIP1L1, MSN, TMPRSS2, TCF12, XPC, UBR5, SH3GL1, CXCR4, JAZF1, CSMD3, CTNNA2, PRKACA, ALK, ITK, XPO1, NBEA, NTRK1, LIFR, PRDM1, CCND3, SMARCB1, SOX2, LARP4B, CHD2, CSF1R, MAP2K2, AR, IL21R, PIERCE2, PDGFRA, CTNND1, HIP1, RPN1, MECOM, BUB1B, RNF43, BAP1, STRN, HSP90AB1, RECQL4, TMEM127, TPR, PDCD1LG2, FOXA1, PDGFB, GRIN2A, PTPRK, SFPQ, NSD2, CRTC1, EIF4A2, CCNE1, KRAS, CDX2, NCKIPSD, SSX1, ARID2, FAM131B, BTK, MSI2, DNMT3A, PAX8, HSP90AA1, RANBP2, ZNRF3, BRAF, NOTCH1, SUFU, MED12, SETD2, RARA, FANCE, FEN1, FKBP9, SPEN, PLAG1, ALDH2, IRF4, TET1, IKBKB, REL, CDKN2C, EWSR1, MAML2, CDK6, SALL4, SHTN1, KIF5B, CEP89, MLLT6, IL6ST, AKAP9, KIT, CUX1, SH2B3, SUZ12, AFF3, SYK, EED, LHFPL6, PAFAH1B2, NKX2-1, MTOR, FANCF, RALGDS, NF2, NUTM2A, AFF4, PHOX2B, RPL22, TBX3, ZNF429, HMGA1, CDK4, FEV, RGS7, CHD4, DDB2, IKZF1, AXIN2, GRM3, BCL9L, PTPN6, SRC, SMARCD1, PBRM1, FH, CNBP, CRNKL1, VAV1, NCOR2, ERCC2, CD79A, LRIG3, DDX6, FGFR4, ARHGAP26, NCOA4, FSTL3, BCL11A, BIRC3, RAC1, POT1, SET, BCL9, PPP2R1A, PRDM16, RPL10, SETBP1, PALB2, ERCC5, FANCD2, SMAD3, MLF1, NONO, GATA2, H3C2, CD209, LMNA, MAPK1, BRCA1, HOXA11, H3-3B, ABI1, CARD11, SEPTIN5, RBM15, ID3, ZRSR2, NRG1, MYCL, NIN, CNOT3, WT1, NFE2L2, TRA, NCOA2, CDKN2A, TAL2, PER1, ESR1, CARS1, KDM5A, SF3B1, PTK6, TOP1, NAB2, CIITA, EGFR, CTNNB1, PCBP1, PIK3CA, RB1, SSX4, BRIP1, IDH1, STAG2, SRGAP3, KNL1, ASXL2, MN1, FAT1, ELL, MRTFA, NFKBIE, TENT5C, HOXA13, SS18L1, KDSR, ATP2B3, SFRP4, CNTRL, TLX3, PPP6C, TNC, PDGFRB, FAM47C, ETV5, TNFRSF17, FANCA, GNA11, MAF, SEPTIN6, CDH11, BRCA2, GATA1, IL7R, P2RY8, KLF6, NT5C2, PRRX1, ELK4, TBL1XR1, CD79B, PRCC, CRTC3, AXIN1, ETV6, WDCP, FOXP1, ERC1, RSPO3, ARID1B, COL2A1, NUP98, TGFBR2, CBFA2T3, TCF3, IGL, PRKCB, TRD, BMPR1A, FLI1, MDM4, CDKN1A, BCL6, CASP8, KDM5C, KMT2D, SDHB, SMAD2, JUN, DROSHA, CIC, WWTR1, IDH2, PRKAR1A, ERCC4, MET, FANCG, GMPS, STAT6, MUC4, PATZ1, ZEB1, NCOA1, LMO1, WIF1, CCND2, CHCHD7, CANT1, BCR, RET, SND1, HMGA2, CEP43, FAT4, H3-3A, TRB, GPHN, PREX2, DCAF12L2, FUS, TFEB, PIK3R1, GLI1, TRRAP, KNSTRN, LYL1, NF1, SRSF3, KLK2, NUTM2B, MUC1, ACSL3, CCR4, DNM2, PBX1, RABEP1, USP6, TRIP11, CBLB, KDM6A, DDIT3, POLE, TCEA1, FOXO3, IRS4, PAX5, HOOK3, MAFB, ARAF, THRAP3, CAMTA1, EZH2, TCF7L2, FAS, MDM2, LEF1, SLC45A3, HOXC13, CREB3L2, PRPF40B, IL2, NTRK3, RHOH, TET2, HOXD13, BCLAF1, BCL7A, GNAQ, MLLT11, FHIT, ASXL1, DEK, CREB1, CYSLTR2, ZBTB16, FBLN2, STAT5B, LSM14A, ATP1A1, ERBB2, ISX, TRIM33, EPHA7, BCL3, PDE4DIP, FGFR1, LZTR1, HNRNPA2B1, CHEK2, SKI, TSC2, TEC, NRAS, COX6C, SSX2, MYD88, ZMYM3, KMT2C, RNF213, NPM1, RHOA, ARHGAP5, ERCC3, FCRL4, MLLT3, YWHAE, CDH17, POLD1, CNBD1, MSH6, SMC1A, FNBP1, PTPN13, ACKR3, TRAF7, APC, CLTC, PTPRC, FAT3, ZNF384, POLQ, NFKB2, DCC, CD74, AFDN, SMARCE1, CYP2C8, NSD1, ZNF331, NUP214, GPC3, MAP2K4, TSC1, ELF4, FOXO1, TNFRSF14, GOLGA5, GAS7, CHIC2, CCDC6, EPAS1, TRIM27, CACNA1D, PRDM2, CYLD, FLT4, TERT, PWWP2A, BRD3, TAF15, KTN1, RAD51B, TAL1, PMS2, JAK2, PICALM, WAS, PIK3CB, EIF3E, PTCH1, ATRX, SMAD4, HOXA9, A1CF, BCOR, ABL1, RSPO2, ACVR1, POLG, HOXC11, NUTM1, ACVR2A, MB21D2, IGH, PSIP1, SDC4, KAT7, CDH10, CNTNAP2, CRLF2, RPL5, DGCR8, EIF1AX, AKT1, LRP1B, NR4A3, NACA, FOXR1, MUTYH, TSHR, WNK2, MEN1, TFPT, ETNK1, PHF6, U2AF1, JAK3, NDRG1, PML, SMARCA4, RMI2, PTPRT, TPM3, RGPD3, H4C9, CALR, FUBP1, HRAS, AFF1, MALT1, FCGR2B, FOXO4, COL3A1, FAM135B, ROBO2, LCK, ITGAV, PCM1, ATR, PLCG1, FLT3, TPM4, MYH11, ETV4, ARID1A, TFG, SEPTIN9, DDX3X, SGK1, MLLT10, CBLC, KAT6B, HERPUD1, ZMYM2, BCL11B, CCNB1IP1, MAX, B2M, DCTN1, BRD4, DNAJB1, BCL2L12, ARHGEF12, CTNND2, EXT2, EZR, PABPC1, KLF4, MTCP1, KCNJ5, MSH2, BMP5, MYCN, KAT6A, HEY1, CCNC, EBF1, NCOR1, ERG, ANK1, CREBBP, CDH1, RAD21, PTEN, SNX29, BCL2, HLA-A, PRF1, NFATC2, MAP2K1, STAG1, NFIB, BCL10, CLP1, PTPN11, BCORL1, KIAA1549, TP63, HOXD11, SDHAF2, MYH9, MYO5A, FANCC, CCND1, SDHA, SLC34A2, CD28, PAX7, SPOP, ZFHX3, RAP1GDS1, ATIC, TLX1, FES, TP53, FOXL2, VHL, MNX1, RAF1, CDC73, POU5F1, SPECC1, DDX5, KDR, COL1A1, EXT1, DAXX, BARD1, JAK1, MYB, CSF3R, MUC16, CLTCL1, USP8
Column: pbio.3000583.s007.xlsx-I-3B_COSMIC-Unnamed_1
Caption: Tables for gene prioritization case study.Seventeen supplementary tables accompanying S3 File appendices related to the gene prioritization case study.(XLSX)  Click here for additional data file

Genes (380): CYLD, CRNKL1, DIS3, PABPC3, SOX17, RBM10, TAF1, CUX1, CARM1, CASP1, FAT1, CDKN1A, RAC1, CTTN, PRPF8, PCDH18, CTNND1, ZFP36L2, MED24, MED23, IRF6, BRAF, KLF4, SYNCRIP, TCF7L2, MLH3, FOXA2, AHNAK, ARID1A, DHX15, ERBIN, ADGRL2, LRP6, CCT5, TP53, ASPM, FUBP1, ACVR1B, DHX9, FOXA1, PIK3R1, LIMA1, CREBBP, PTPRU, CNOT4, TFDP2, STK11, RASA1, CIITA, NR2F2, CCAR1, KLF6, GPSM2, ING1, PPP2R1A, ARID2, CDH1, STIP1, ZNF750, CEBPA, AQR, PIK3R3, TP53BP1, MYH11, CSNK1G3, MECOM, BCL11A, SOS1, SUZ12, MEF2C, ELF3, MGMT, BAZ2B, MUC20, AMER1, ATR, LDHA, RAD23B, TBL1XR1, MAP3K1, TXNIP, TSC1, TCF12, MACF1, SEC24D, PTGS1, NR4A2, RHOA, G3BP1, COPS2, EEF1A1, GNG2, AFF4, HLF, BLM, RET, MRTFA, MED17, CDK12, FMR1, PLXNB2, KDM6A, GPS2, ACTB, YBX1, NF2, AXIN1, MSR1, APC, CLOCK, INPPL1, AHR, TRIO, NOTCH1, ERCC2, ELF4, APAF1, HLA-A, NCK1, ACVR2A, EPHA4, FGFR3, KDM5C, AGO3, CAT, UPF3B, STK4, FBXW7, BMAL1, PRRX1, PLCG1, CTCF, SVEP1, PPP2R5C, BPTF, NTRK1, SIN3A, CEP290, CUL2, ZFHX3, FAT2, THRAP3, KIT, PGR, BAP1, FUS, CHD3, DDX5, EPHA2, PCSK6, EPHB2, CHD9, NFE2L2, NPM1, ANK3, RPGR, CBFB, RUNX1, NUP93, PTPN11, EZH2, ZC3H11A, CHD4, ARID5B, TBX3, TFDP1, CDKN1B, MET, ARID4B, FAS, ATRX, SMAD4, NFATC4, ATIC, KMT2A, RBM5, SRGAP1, IDH1, PTEN, TAOK2, CNOT3, ZNF814, HSP90AB1, CHD8, G3BP2, DEPDC1B, MAX, LAMA2, KEAP1, NOTCH2, SPRR3, TNPO1, PSMA6, DICER1, BCOR, CTNNB1, NUP107, DHX35, GATA3, KMT2C, STAG1, SF3B1, BNC2, BRCA1, SETDB1, EGFR, ASXL1, CAST, LCP1, INPP4A, ELF1, PHF6, FGFR2, BMPR2, PBRM1, GOLGA5, CUL3, NEDD4L, NSD1, ACSL6, MAP4K1, EIF4A2, ACO1, RBBP7, CHD1L, GNAI1, EIF2AK3, IDH2, FN1, TAOK1, SHMT1, RPSA2, DNMT3A, ATP6AP2, COL1A1, CLTC, PSIP1, SMAD2, RAD21, ERBB2, EEF1B2, PIK3CB, YBX3, RTN4, RFC4, STAG2, SPTAN1, ROBO2, ARFGAP1, U2AF1, TCF4, CLASP2, ACTG2, MLH1, ATM, TET2, HSPA8, FOXP1, MYH9, HNRNPDL, EFTUD2, BRWD1, ARHGEF6, CASP8, TJP2, MTOR, ARAP3, ARFGEF2, KALRN, SRGAP3, RHEB, IREB2, BRCA2, CNOT1, RASGRP1, SOS2, ADAM10, PIK3CA, ATF1, NUP98, CCND1, B2M, ZMYM2, DDX3X, SETD2, NAP1L1, KRAS, FKBP5, F8, NTRK2, VHL, FLT3, MYB, HGF, TGFBR2, GNAS, HSP90AA1, TRIP10, EIF4G1, HDAC9, MAP4K3, KDR, MAP2K4, CIC, CLSPN, PRKCZ, ASH1L, POLR2B, NCOR2, MGA, ACTG1, NCOR1, CAPN7, PPP2R5A, SFPQ, NCKAP1, ZFP36L1, MMP2, ARHGAP35, MYH10, CHEK2, HCFC1, NCF2, ITSN1, BCLAF1, SPOP, WIPF1, SMC1A, SF3A3, PAX5, AKAP9, EIF1AX, IRS2, DLG1, NSD2, ERBB3, TJP1, TOM1, ACAD8, AFDN, RGS3, CUL1, NF1, AKT3, SEC31A, NRAS, PCBP1, RPL22, ALK, ARHGAP26, ACACA, FXR1, SMARCA4, AXIN2, EP300, MAP3K4, NTN4, CSNK2A1, SOX9, CSDE1, ARID1B, RPL5, CAD, HRAS, HDAC3, CDKN2A, MYH14, MAP2K1, MED12, ABL2, HLA-B, MEN1, PIP5K1A, WT1, PSMD11, CDC73, RB1, PRKAR1A, NDRG1, AKT1
Column: pbio.3000583.s007.xlsx-J-3B_Canc_Spec-Unnamed_1
Caption: Tables for gene prioritization case study.Seventeen supplementary tables accompanying S3 File appendices related to the gene prioritization case study.(XLSX)  Click here for additional data file

Genes (28): TJP1, SRGAP3, WIPF1, NRAS, SPTAN1, ELF3, CLOCK, HDAC3, ACTG1, TBX3, ATF1, FOXA1, EGFR, PABPC3, MECOM, KRAS, FAT2, RBM5, IRF6, GATA3, CTNNB1, SMC1A, GNAI1, FN1, SOX17, AXIN2, CDH1, ZNF750
Column: pbio.3000583.s007.xlsx-K-3B_top_genes-Table_K_Cancer-specific_prioritized_genes
Caption: Tables for gene prioritization case study.Seventeen supplementary tables accompanying S3 File appendices related to the gene prioritization case study.(XLSX)  Click here for additional data file

Genes (27): TBX3, CLOCK, MECOM, KRAS, NRAS, ACTG1, RBM5, ZNF750, CDH1, SRGAP3, ATF1, WIPF1, SPTAN1, GATA3, GNAI1, FN1, CTNNB1, FOXA1, HDAC3, EGFR, FAT2, IRF6, PABPC3, SOX17, SMC1A, ELF3, AXIN2
Column: pbio.3000583.s007.xlsx-K-3B_top_genes-Unnamed_1
Caption: Tables for gene prioritization case study.Seventeen supplementary tables accompanying S3 File appendices related to the gene prioritization case study.(XLSX)  Click here for additional data file

Paper: PMC6977717 (part 2 of 2)
